Paper: PMC2771325
Source: Rummagene, which extracts columns of genes from supplementary tables. Genes are given as human symbols even where the study used another organism, and not in the table's order.

Column: v1.xml-Table_1-Antibody_to
Genes (8): ALK, CD4, TNFRSF8, CD7, CD5, MKI67, CD2, FUT4
